Source: Rummagene, which extracts columns of genes from supplementary tables. Genes are given as human symbols even where the study used another organism, and not in the table's order.

Genes (19): APC, BARD1, BRAF, CDKN2A, CHEK2, CTNNB1, EPCAM, HRAS, KIT, KRAS, MET, MSH2, MSH6, MUTYH, PMS2, PTEN, RB1, TERT, TP53
Column: fchem-11-1287599.nxml--Cancerous_genes
Caption: substances, 1, 2-benzenedicarboxylic acid has a high docking energy, with gene MET being −7.9 (**Table 3**)  Binding energies of docked complexes of identified compounds and cancerous genesMETEPCAMKITKRASPTENBRAFCTNNBCHEK2MUTYHMSH2RB1BR1P1TP53PMS2MSH6APCCDKN2ABARD1HRASTERT

Paper: PMC10728721
